Gene lists read by software from the paper's tables and supplementary files (Rummagene). Names were converted to human gene symbols, whatever the organism studied; row order is not kept.

Genes (5): DIO3 C3 MAB21L3 C2 DIO2
Column: ECE3-11-5606.nxml--Model
Caption: positions from the VPS array was significantly related to Time of Day (p < .00**1**)  Model selection table for Count of Mobula alfredi positions (C1‐C4) and Duration of M. alfredi visitation events (D1‐D6). The df is the degrees of freedom of the Fixed effects in the model. Deviance (%) is the Total Explained Deviance from the model, with the bracketed value the Explained Deviance from the Fixed effects in the model. AIC = Akaike information criterion. Variables were removed in a stepwise approach based on AIC. The original model and the top 5 models based on AIC are displayed. The final model of each set is highlighted in boldC1C2C3C4D1D2D3D4D5D6

Paper: PMC8131819
